Source: Rummagene, which extracts columns of genes from supplementary tables. Genes are given as human symbols even where the study used another organism, and not in the table's order.

Genes (96): SERPINA1, NAB2, CTSZ, F11R, PRRC2C, SASH1, UBE2N, TUFT1, ANKRD33, NDUFA12, MYF5, SHMT2, SLC16A7, CGN, IFI27, SERPINA4, RFX5, AURKA, YEATS4, COPA, PRELID3B, CLPTM1L, ZFC3H1, SLC35E3, PMEPA1, CDK17, VAMP4, NAV3, CASS4, SLAMF7, WIF1, TCL1B, PSMB4, FAABTP, SNRPF, MRPL9, R3HDM2, TSHZ2, LIN7A, PTPRB, KIF5A, METTL1, FCER1G, CNOT2, TAB2, CTDSP2, NELL2, ZBP1, GLI1, FCGR2A, OTOGL, FASLG, CDK4, PPHLN1, MSRB3, DUSP6, NEDD1, SUMO4, AMDHD1, RAB3IP, NELFCD, LRIG3, SERPINA12, CEP72, SLC6A3, CCDC59, ATF6, DCTN2, SLAMF9, FAM181A, SDHA, ARHGAP18, IRAK3, LUM, USF1, ST6GALNAC5, CAND1, GLIPR1L2, CLMN, HAL, RDH16, CD48, CBLN4, OTUB2, PIGC, LEMD3, B4GALNT1, JUN, PPP1R12A, PHACTR3, STAT6, CDH26, VTA1, NTN4, CD84, ZBTB39
Column: NIHMS212743-supplement-6.xlsx-Supplementary_Table_6-Unnamed_1

Genes (21): PTK2B, EPHA1, TP53, ERBB4, FBXW7, CTNNB1, LTK, IRS1, NTRK1, PIK3CA, NF1, RB1, PTEN, MOS, SYK, KIT, PI4KA, CDH1, EPHA7, EPHA5, MST1R
Column: nihms212743.nxml--Gene; NIHMS212743-supplement-4.xlsx-Supplementary_Table_3-Gene
Caption: verifying discovered mutations with mass spectrometry-based genotyping (see Methods, Supplementary Figure 1A, and Supplementary **Table 2**)  Mutations identified in soft tissue sarcomaCDH1CTNNB1EPHA1EPHA5EPHA7ERBB4FBXW7IRS1KITLTKMOSMST1RNF1NTRK1PI4KAPIK3CAPTENPTK2BRB1SYKTP53

Genes (587): DOK5, ZDHHC11, KITLG, CGN, SLAMF1, ERBB4, TSPAN31, IGF1R, PTCH1, PIK3R1, CYP27B1, OTOGL, FGFR3, MLH1, TGFBR1, BTG1, ABL1, NTRK3, CMBL, KATNA1, NEDD1, ATP1A2, EIF4EBP1, MEN1, ACVRL1, STAT3, ZNF217, SERPINA1, MERTK, TINF2, TAS2R1, PPP1R12A, MUSK, ZDHHC14, GNS, MSH4, JAK2, BAX, TNFSF4, NME7, TSHZ2, MST1R, PIK3C3, GLIPR1L1, TFAP2C, CAND1, EXOC3, KERA, ATM, SDR9C7, PDGFRA, C1orf105, SERPINA4, SMC5, L3MBTL3, ZBTB7A, PDGFRB, PPIL4, PHLDA1, MC3R, NELFCD, EPHB1, PPP1R3D, TMEM200A, CDK9, USF1, SDHC, OAZ3, CTDSP2, ZBTB39, FGFR2, ACADM, CASS4, SYCP2, FBXW7, KMT2A, CDK7, KIT, TERF1, CBLN4, IL26, SLC9A3, FMO4, PAPPA2, RAB21, RET, DUSP6, LYN, CAPS2, INSRR, TAFA2, STX16, ZFC3H1, IFNG, AGAP2, NDUFA12, GINM1, WT1, NHLH1, ERBB2, SMAD2, EPHA2, METTL13, BTBD7, APOA2, FMO2, PIP4K2C, TBC1D15, FLT1, RFX5, USP21, SELENBP1, MIMS2, NFIA, ATR, ARHGAP9, RAF1, TPH2, FOS, KRR1, BRD9, RUNX1, RHEB, TNC, MRPL42, CDK8, OS9, LRRC10, STAB2, NELL2, EPHA6, KDR, ABL2, CXCL1, UFC1, SYK, CSF1R, HMGA2, ZFAND1, UAP1, MYC, EPHA8, PMS2, SDHD, SLAMF9, HOOK1, CEP290, FH, SP1, SASH1, KCNC2, SLC6A18, RAB22A, CCND1, CFAP126, SUMO4, KRAS, HELB, DUSP12, SRGAP1, TERT, NF2, PPARG, ROS1, GSC, KCNB2, MATK, MROH9, ZFHX4, UHMK1, SLC6A15, WIF1, SRMS, EPHA3, EPHA10, CDKN2B, TEK, HAL, CTSZ, MBD6, AURKA, TPD52, RAP1B, CTCFL, DICER1, FCGR3B, SRC, E2F7, SNRPF, CDK17, NAV3, IRS1, DDR1, NTRK1, MYF5, EPHB4, MET, EPHA4, ARAF, NDUFS2, FMO3, ATP5F1E, MTOR, ZBTB10, TNK2, NUP107, BTK, BMP7, TNK1, JUND, NPEPL1, PFDN2, EPHB3, NEUROD4, TAB2, CRK, KCNJ10, B4GALT3, SHMT2, CLMN, CFAP54, GALNT4, NDUFS6, APC, EPYC, FASLG, RB1, GLIPR1L2, PIK3C2G, SLC10A5, POGZ, BCAS1, CDKN2C, ZBP1, PATJ, IL22, INSR, NIT1, SLC16A7, TPP1, TP53, STMN2, PTK6, PLXNC1, DCN, PHACTR3, CPSF6, SERPINA10, CD84, VEGFA, UBE2N, ALK, IMPA1, SERPINA5, SUCO, FGD6, SLC6A3, SERPINA3, AVIL, POT1, TOMM40L, TERF2, MYRFL, PPFIA2, FGR, ST6GALNAC3, PEX2, RASSF3, BRAF, PTPRR, SMO, FGFR1, SNX27, NOTCH1, CCDC38, FLT4, CDK5, PDCD6, FLT3, PPOX, ST6GALNAC5, BEST3, VAMP4, TAC3, IGSF9, FAABTP, ZAP70, GLI1, EEA1, THAP2, CELF3, AMDHD1, SERPINA12, PRELID3B, LRIG3, ROR2, TDRKH, EXT2, PIGK, IFI27, TUFT1, SLAMF6, IRAK3, COXFA4L2, EXT1, FRK, PTK2, LPCAT1, CASQ1, EPHB6, TBK1, DNM3, EPHA5, PDK1, AKT1, YES1, DDX24, MYCN, INHBE, BMPR1A, STAC3, TCL1A, GNAS, FAM181A, EEF1AKMT3, TIE1, FER, HCK, SEMA5A, NTN4, JUNB, PIGM, POC1B, EPHB2, NECTIN4, DAB1, PIK3CB, DEK, FCGR2B, CHEK2, MRPS28, PAH, RASSF9, FCGR2A, EDN3, FCGR2C, NCSTN, NRAS, ITK, GLIPR1, DEDD, LCK, CDH1, TP73, SUFU, FGFR4, AKT3, ATP2B1, MGAT4C, CCDC59, HEY1, FMO1, PIK3CD, LATS1, RLIG1, BAD, CSK, DPY19L2, JUN, CDK2, TCL1B, SERPINA11, CPM, JAK3, PTK7, TSFM, SERPINA6, CDKN2D, CRKL, NF1, OSBPL8, RPS6KA2, PIK3C2A, CYP2J2, PIK3CG, IRX4, SLC12A7, CCDC197, SAXO6, RBM38, STAT6, LUM, CIMIP1, FCGR3A, MYCL, ATP23, LRP1, SDHB, TMTC3, CDH26, LIN7A, ARHGAP18, SH2D1B, FOSB, CYP24A1, PIK3R2, DCTN2, PRRC2C, RTF2, FRS2, CYLD, PCK1, ACVR1B, TSPAN8, LTK, LEMD3, SLC35E3, XPOT, SMAD4, PIGC, DYRK2, MRPL36, AVPR1A, LGR5, NPM1, MYOC, NXPH4, NFKB2, GPC3, RYK, FYN, ATP1B1, ACKR5, PRIMA1, CDKN1B, CTNNB1, PPHLN1, SDHA, PIK3C2B, CDKN2A, EPHA1, MUCL1, SKI, MPZ, CD48, F11R, STK11, ERBB3, ADGRG6, ADAMTS4, KLHDC9, CEBPA, PMEPA1, NAP1L1, RPS6KA1, PIK3CA, MOS, LYZ, TYK2, RAB3IP, PFDN4, PTPRB, HRAS, MYO1A, SLC6A19, PI4KB, TACSTD2, BLK, CEP72, YEATS4, RPS6KB1, ERAS, SNX16, CCT5, KCNJ9, METTL1, MYF6, EGFR, R3HDM2, UST, ASB17, NR1I3, CNOT2, INHBC, OMA1, LAMA2, NTS, TUBB1, CCND3, VAPB, FES, CBL, ZDHHC17, LTA4H, ATP1A4, NUDT4, JAK1, CDK6, STAT5B, PRICKLE1, ITLN1, MAMDC2, RDH16, AURKB, NOS1AP, OTUB2, CDKN3, RPS6KA3, DTX3, FCRLA, FAM217B, CSRP2, VHL, B4GALNT1, CHMP4C, OLFML2B, DDIT3, CCT2, VTA1, PDGFB, AHRR, SYT1, TGFBR2, NTRK2, CDKN1A, MARCHF9, SLAMF7, TRIP13, COPA, PI4KA, CLPTM1L, TRHDE, PTEN, ELK3, DDR2, TYRO3, AKT2, KIF5A, BCL6, LY9, FCER1G, CD244, CDK4, ERG, PTK2B, TSC1, VEZT, NMBR, IGSF8, BHLHE40, ANKRD33, TNFSF18, NAB2, ARHGEF25, TXK, NR2C1, LMTK3, RABGGTB, BMX, AXL, MSRB3, CDKN1C, MSH2, SCN8A, KCNMB4, SERPINA9, MDM2, TEC, PEX19, TSC2, CCND2, MARCHF6, PEA15, COX8C, C1orf87, FGF4, PSMB4, LMTK1, ATF6, ROR1, TNFAIP2, MRPL9, SPO11, EPHA7, TMEM244, TERF2IP, PIK3R3
Column: NIHMS212743-supplement-3.xlsx-Supplementary_Table_2-Name

Genes (59): PCNA, PLIN2, CDH9, ETV6, BRCA2, CSMD1, DDX21, HRAS, ACAN, CTCFL, KRAS, NF2, SEMA6D, CCND3, DIABLO, NDUFS6, AKT2, PI4KB, CDK8, SGK3, ETV3, MYC, CORO1C, FSIP2, DKK1, PDE4B, CHEK2, DUSP6, RFC1, MAPK7, CCT5, MCL1, MTOR, BRCA1, IPO7, PSIP1, PTPRD, RB1, BAX, SPECC1, CDKN1B, FANCA, RAD51, PEX2, PSD3, ATM, NAV3, BOK, TBK1, DLL3, TP53, NF1, PCM1, CDH1, SASH1, SET, LRP1B, KMT2A, PIP5KL1
Column: NIHMS212743-supplement-5.xlsx-Supplementary_Table_5-Unnamed_6

Paper: PMC2911503
